Gene lists read by software from the paper's tables and supplementary files (Rummagene). Names were converted to human gene symbols, whatever the organism studied; row order is not kept.

Genes (5): AGBL4, AZIN2, CLIC4, NECAP2, SGIP1
Column: v319.xml--Unnamed_0; v319.xml--GSM4656348

Genes (6): AGBL4, AZIN2, CLIC4, NECAP2, SGIP1, SLC45A1
Column: v319.xml--FROM

Genes (5): ALKBH6, CTDSP2, DGAT1, G6PD, RHOQ
Column: v319.xml--Symbol

Paper: PMC11081534
